Gene lists read by software from the paper's tables and supplementary files (Rummagene). Names were converted to human gene symbols, whatever the organism studied; row order is not kept.

Genes (2382): AAGAB, AAR2, AASDHPPT, ABCA1, ABCA2, ABCA5, ABCA6, ABCC1, ABCC12, ABCC5, ABCE1, ABCF3, ABCG1, ABCG4, ABHD12, ABHD17B, ABHD17C, ABI2, ABITRAM, ABRACL, ABRAXAS2, ABTB2, ACBD5, ACOT7, ACP7, ACSL1, ACTB, ACTG1, ACTL6A, ACTL6B, ACTN2, ACTR2, ACTR3B, ACTR5, ACVR1, ACVR1B, ADAM10, ADAM11, ADAM23, ADAMTSL4, ADAT2, ADCY1, ADCYAP1R1, ADD2, ADGRA1, ADGRE2, ADGRG1, ADGRL4, ADIPOR2, AGAP2, AGBL4, AGFG1, AGK, AHI1, AHNAK, AHNAK2, AIF1L, AK2, AKAP5, AKAP6, AKIRIN2, AKR1C2, AKR1E2, ALCAM, ALDH18A1, ALDH1A1, ALDH1L2, ALDH3B1, ALG8, ALOX12B, ALOX15B, ALOXE3, ALPK3, ALS2, ALYREF, AMER2, ANAPC16, ANKIB1, ANKMY2, ANKRD24, ANKRD33B, ANKRD34A, ANKRD34C, ANKRD42, ANKRD44, ANKRD46, ANKRD7, ANLN, ANO5, ANO6, ANP32B, ANPEP, ANTXR2, ANXA5, ANXA6, AP1M1, AP2A1, AP2M1, AP2S1, AP3B2, AP3D1, AP4E1, AP4S1, APLF, APLP2, APMAP, APOD, APPL2, APRT, ARAP1, ARAP2, ARCN1, ARF1, ARF3, ARF5, ARF6, ARFGAP3, ARHGAP10, ARHGAP11A, ARHGAP17, ARHGAP21, ARHGAP29, ARHGAP33, ARHGAP35, ARHGAP42, ARHGAP9, ARHGDIA, ARHGEF25, ARHGEF26, ARID2, ARID3B, ARID4A, ARK2N, ARL1, ARL3, ARL4C, ARL4D, ARL5A, ARL6IP6, ARL8B, ARMH3, ARMH4, ARPC5L, ARRDC1, ARV1, ARVCF, ASAH2B, ASB2, ASCC1, ASIC2, ASXL1, ATAD1, ATAD2B, ATF5, ATF7, ATG4C, ATG9B, ATOH8, ATOSA, ATP10D, ATP11B, ATP13A3, ATP1A3, ATP1B1, ATP2A2, ATP2B2, ATP5MJ, ATP6V0A1, ATP6V1A, ATP6V1B2, ATP6V1C1, ATP6V1D, ATP6V1E1, ATP6V1G2, ATR, ATRN, ATRNL1, ATXN7, ATXN7L3B, AVEN, AVL9, AXIN1, AXIN2, AZIN2, AZU1, B3GALNT1, B3GAT3, B4GALNT1, B4GALT6, B9D1, BAAT, BABAM1, BABAM2, BACH1, BAG1, BAG4, BASP1, BAZ1B, BAZ2A, BCAS4, BCAT1, BCL2L1, BCL6, BCL7A, BDH1, BEAN1, BEGAIN, BFSP1, BIRC2, BKGD, BLCAP, BMERB1, BMI1, BMP1, BMP8A, BMPER, BNC2, BNIP2, BNIP3, BOLA3, BORCS6, BORCS8, BRD7, BRINP2, BROX, BRPF3, BRWD1, BTBD6, BTBD8, BTG1, BUB1, C11orf24, C11orf58, C11orf68, C11orf87, C11orf97, C17orf114, C18orf54, C19orf38, C19orf44, C1orf115, C1orf159, C20orf203, C2CD2L, C2orf68, C2orf69, C2orf80, C3orf80, C4orf50, C5orf22, C6orf136, C8orf82, CA10, CA12, CA2, CA7, CAB39L, CABLES2, CABP1, CACNA1A, CACNA1E, CACNA1G, CACNA2D1, CACNB1, CACNB2, CACNB3, CACNB4, CACNG3, CACNG7, CACNG8, CADPS, CALB1, CALCOCO2, CALD1, CALHM1, CALM3, CAMK1G, CAMK2A, CAMK2D, CAMK2N2, CAMK4, CAMKK2, CAMLG, CAMSAP2, CAMTA1, CAP2, CAPNS1, CARD6, CARD8, CARM1, CASP6, CASP9, CATSPERG, CAVIN1, CBLN4, CBX2, CC2D1B, CCDC102A, CCDC137, CCDC149, CCDC184, CCDC188, CCDC39, CCDC92, CCDC97, CCDC9B, CCHCR1, CCKBR, CCNA1, CCND1, CCNE2, CCNO, CCP110, CCS, CCSER1, CCT6A, CCT8, CD101, CD151, CD200, CD226, CD2AP, CD47, CD55, CD58, CD59, CD83, CD8A, CDA, CDC123, CDC14A, CDC14B, CDC26, CDC37, CDC42, CDC42EP1, CDC42EP4, CDC73, CDCA5, CDH10, CDH18, CDH19, CDH2, CDH22, CDH23, CDH3, CDH9, CDK14, CDK19, CDK20, CDK5, CDK5R2, CDK5RAP2, CDK6, CDK7, CDKL2, CDKN1C, CDKN2D, CDO1, CDS1, CDV3, CDYL2, CELF3, CELF5, CELSR3, CEP104, CEP112, CEP15, CEP19, CEP44, CEP68, CERS2, CERS6, CES4A, CFAP184, CFAP263, CFAP46, CFAP69, CFAP74, CGGBP1, CGREF1, CHAC1, CHAF1B, CHCHD7, CHD1, CHD5, CHD7, CHDH, CHGB, CHL1, CHLSN, CHML, CHN1, CHP1, CHRAC1, CHRD, CHRM1, CHRM3, CHRNA2, CHRNA4, CHRNB2, CHST11, CHST12, CHUK, CIMIP5, CIP2A, CIT, CKAP5, CKMT1A, CKMT1B, CLCA4, CLDN11, CLDN5, CLDND1, CLEC2B, CLEC2L, CLEC4E, CLIC4, CLIP3, CLIP4, CLMB, CLMN, CLN8, CLPTM1, CLSTN1, CLSTN3, CMAS, CMIP, CMPK1, CMSS1, CMTM6, CNDP1, CNDP2, CNGB1, CNIH3, CNKSR3, CNOT6, CNOT8, CNOT9, CNR1, CNRIP1, CNST, CNTN3, CNTNAP1, CNTNAP2, COA6, COG1, COG5, COL23A1, COL26A1, COL27A1, COLGALT1, COPG1, COPS7A, COPS8, COQ6, CORO1B, CORO1C, CORO2A, CORO6, CORT, COX18, CPLX1, CPLX2, CPM, CPNE2, CPNE4, CPNE5, CPNE7, CPNE9, CPPED1, CPT1B, CRABP2, CRACDL, CRB2, CREB5, CREBL2, CREG2, CRELD2, CREM, CRH, CRHR2, CRIP2, CRMP1, CRTC1, CRTC3, CRY1, CRY2, CRYM, CS, CSDE1, CSF2RB, CSGALNACT1, CSMD1, CSRNP3, CSTF3, CTDNEP1, CTDSP1, CTDSP2, CTDSPL, CTNNA1, CTNS, CTXN3, CUEDC1, CXXC1, CYB561A3, CYB5R2, CYB5R4, CYBC1, CYFIP2, CYP26B1, CYP2C8, CYP2E1, CYP2S1, CYP4X1, CYP7B1, CYSTM1, CYTH1, CYYR1, DAAM2, DAP3, DAXX, DBF4B, DCAF6, DCBLD1, DCC, DCDC2, DCLK1, DCN, DCUN1D4, DDA1, DDIT3, DDN, DDO, DDR2, DDX23, DDX25, DDX39A, DDX41, DDX49, DDX6, DECR2, DEK, DENND2A, DENND4C, DENND5A, DENR, DGAT1, DGKA, DGKB, DGKE, DGKQ, DGUOK, DHCR24, DHRS4L2, DHRS7B, DHX15, DHX58, DICER1, DIP2B, DIPK1B, DIPK2A, DIS3L, DISC1, DIXDC1, DLC1, DLG1, DLG4, DLGAP1, DLGAP2, DLK2, DLL1, DLL3, DLL4, DMPK, DMXL2, DNAAF1, DNAAF11, DNAH11, DNAI4, DNAJA2, DNAJC16, DNAJC18, DNAJC5, DNM1, DNM1L, DNM2, DNM3, DNPH1, DOC2A, DOCK5, DOP1A, DOP1B, DPH2, DPM1, DPP6, DPYD, DRAM1, DRC2, DRC5, DROSHA, DSE, DSN1, DTX4, DUS1L, DUSP1, DUSP10, DUSP26, DYNC1LI1, DYNC1LI2, DYNC2I2, DZIP1L, E2F3, E2F4, EAF1, EBNA1BP2, ECE1, ECI1, ECM2, EDIL3, EEF1D, EEF2, EEIG2, EFCAB14, EFNA3, EFNB3, EFR3A, EHMT2, EIF2B1, EIF2S1, EIF4E2, EIF5A2, ELAPOR1, ELAVL2, ELAVL4, ELF2, ELK3, ELK4, ELMOD1, ELOVL1, ELOVL4, ELOVL6, EMC1, EML6, ENAH, ENC1, ENO2, ENPEP, ENPP1, ENPP2, ENTPD3, ENTPD6, EPB41L3, EPC1, EPDR1, EPHA10, EPHA5, EPHB4, EPM2AIP1, EPS8, ERBB3, ERG, ERICH3, ERMN, ERO1A, ERP44, ESAM, ETF1, ETV4, EVI2A, EVL, EXOC1, EXOC6, EXOC7, EXOSC9, EXT1, EXTL1, EXTL2, F10, FAAP100, FABP5, FABP7, FADS3, FAIM2, FAM107A, FAM107B, FAM110D, FAM114A1, FAM120A, FAM131A, FAM13A, FAM161B, FAM162A, FAM167B, FAM168B, FAM171A1, FAM177A1, FAM216A, FAM234B, FAM241A, FAM241B, FAM3C, FAM81A, FAM89A, FANCC, FANCE, FAT3, FAXC, FBL, FBXL12, FBXL16, FBXL19, FBXL5, FBXO32, FBXO5, FBXW11, FBXW7, FCGRT, FCHSD2, FDFT1, FEM1B, FER, FEZ1, FFAR4, FGD5, FGF12, FGF14, FGF9, FGFR2, FH, FIG4, FKBP5, FLII, FLOT2, FLRT3, FLT1, FMN1, FMNL3, FMO2, FNBP1, FNDC5, FNIP1, FOXJ1, FOXK1, FOXN2, FOXO1, FRAT2, FREM3, FRMD4B, FRS3, FRYL, FSTL4, FTCD, FXYD7, FYCO1, FZD9, FZR1, GABARAPL1, GABRA1, GABRA4, GABRB2, GABRB3, GABRD, GABRG2, GABRG3, GAD1, GAD2, GADD45A, GAK, GAL3ST3, GALM, GALNT1, GALNT15, GALNT17, GALNT6, GALNT9, GAP43, GARNL3, GAS2L1, GATB, GCA, GCK, GCKR, GDA, GDAP2, GDF7, GFER, GFM2, GFRA2, GGCT, GHITM, GHRHR, GIMAP6, GIMAP8, GINM1, GINS1, GIPC3, GJC1, GJD2, GLB1L2, GLMN, GLOD4, GLRA3, GLRB, GLT1D1, GLT8D2, GLTP, GLUL, GMPS, GNA13, GNB5, GNG5, GNPDA2, GOLGA8A, GOLT1A, GOLT1B, GOPC, GOSR2, GPATCH2L, GPBP1L1, GPER1, GPHN, GPI, GPM6A, GPR12, GPR146, GPR158, GPR22, GPR37, GPR62, GPRC5B, GPSM1, GRAMD1B, GRAMD1C, GRAMD2B, GREM2, GRHPR, GRIA1, GRID2IP, GRIN2A, GRIN2B, GRK3, GRM7, GSK3A, GSK3B, GSN, GSR, GSTA4, GSTO2, GTF2IRD2B, GTF3C6, GTPBP3, GUCY1B1, GVQW3, GXYLT2, GYPC, H1-0, H2BC15, H2BC5, H3-3B, HARS1, HAS1, HAT1, HCN1, HDAC1, HDGF, HEATR5A, HEBP1, HEBP2, HECA, HECW1, HENMT1, HERC1, HEY1, HEY2, HHIP, HIC2, HIF3A, HIGD1A, HIGD1B, HINFP, HIP1, HIPK4, HIRA, HK1, HMG20B, HMGN1, HNMT, HNRNPA3, HNRNPH1, HNRNPM, HOOK1, HOOK2, HP1BP3, HPCA, HPCAL1, HRH2, HS1BP3, HS6ST1, HS6ST3, HSD17B12, HSD17B14, HSF4, HSP90AB1, HSPA14, HSPA2, HSPA4, HSPA4L, HSPBP1, HTR2A, HTR3B, HTR5A, HUNK, HYAL2, HYCC2, HYOU1, ICA1, ICAM2, ICAM5, ID3, ID4, IFI16, IFI27L1, IFIH1, IFIT2, IFITM10, IFT27, IFT52, IGF1R, IGF2R, IGFBP2, IGFBPL1, IGFL4, IGLON5, IGSF3, IKBKB, IKBKE, IKZF2, IL12RB2, IL17RB, IL1RAP, IL33, IL34, INA, INF2, INO80, INPP4A, INPP5F, INSM1, INTS12, INTS15, IP6K2, IP6K3, IPCEF1, IPO8, IQCE, IRAK4, IRS1, IRS2, IST1, ISYNA1, ITFG1, ITGA10, ITGA11, ITGB1, ITGB5, ITPK1, ITPRIP, ITPRIPL1, IVNS1ABP, IZUMO1, JADE2, JAKMIP1, JAKMIP2, JPT1, JPT2, JUND, JUP, KALRN, KAT2B, KAT6A, KAT7, KATNAL1, KATNB1, KCNAB1, KCNAB2, KCNB1, KCNB2, KCNC2, KCNC4, KCNE4, KCNF1, KCNH3, KCNH4, KCNH5, KCNJ13, KCNJ4, KCNK3, KCNMA1, KCNMB3, KCNN3, KCNQ2, KCNQ3, KCNQ4, KCNQ5, KCNV1, KCTD1, KCTD11, KCTD13, KDSR, KEAP1, KHNYN, KIAA0319, KIAA0513, KIAA0753, KIAA0930, KIAA1191, KIAA1328, KIAA1549L, KIF12, KIF1C, KIF26A, KIF9, KIFAP3, KIRREL2, KLC2, KLF15, KLF3, KLHDC10, KLHDC9, KLHL17, KLHL22, KLHL32, KLHL35, KMT2C, KNTC1, KPNB1, KRAS, KRCC1, KTN1, KXD1, L2HGDH, L3MBTL1, LAMA2, LAMB1, LAMB2, LAMP1, LANCL2, LARS1, LARS2, LBR, LCA5, LCMT1, LCN15, LDB2, LDLRAP1, LEAP2, LEF1, LETM2, LGALSL, LHFPL2, LHFPL3, LHFPL6, LIFR, LILRA2, LILRB2, LIMA1, LIMCH1, LIN52, LIN7A, LIN7B, LINGO2, LINGO3, LIX1L, LMLN, LMO7, LONRF2, LOXL3, LPAR1, LPCAT4, LPIN2, LRATD2, LRIG3, LRP12, LRP4, LRPPRC, LRRC1, LRRC2, LRRC20, LRRC32, LRRC7, LRRC73, LRRC75A, LRRC8B, LRRN3, LRRTM2, LRSAM1, LRTM2, LSM11, LSM14A, LSM14B, LSS, LTA4H, LTV1, LYPD5, LYPD6, LZTFL1, LZTS1, MACROD1, MAEL, MAF1, MAFF, MAFK, MAL2, MAN2A1, MAN2B2, MANBAL, MANEAL, MANSC1, MAP1LC3A, MAP2, MAP3K1, MAP3K3, MAP3K9, MAP6D1, MAP7, MAPDA, MAPK10, MAPK13, MAPK8IP2, MAPKAPK2, MAPKAPK3, MAPRE1, MAPRE3, MARCHF11, MARCHF3, MARCHF4, MARCHF5, MARK1, MARS1, MAS1, MASTL, MATCAP1, MATR3, MAX, MAZ, MCHR1, MCM2, MCM4, MCM7, MCMBP, MCTP1, MDH2, MDK, MDM2, ME2, ME3, MEAF6, MED10, MED22, MEF2C, MEF2D, MEGF9, MEN1, MESD, MEST, METTL1, METTL6, MFNG, MFSD1, MICAL2, MICALL1, MICU1, MIER1, MIF4GD, MKRN2OS, MKX, MLH1, MLIP, MLLT11, MLLT3, MMAA, MMRN2, MNMIP1, MOB3B, MOV10L1, MPC2, MPDZ, MPND, MPO, MPPED1, MPV17, MRAS, MRGPRF, MRPL1, MRPL10, MRPL16, MRPL27, MRPL28, MRPL32, MRPL35, MRPL42, MRPL55, MRPS24, MRPS25, MRPS30, MRPS35, MRPS9, MRS2, MRTO4, MSH6, MSI1, MSL2, MSRB3, MTCL1, MTFR1, MTHFD2L, MTIF2, MTMR6, MTMR9, MTPN, MTSS1, MTUS1, MTX2, MTX3, MUC12, MUC6, MVB12A, MVB12B, MXRA8, MYBBP1A, MYG1, MYH10, MYH7, MYL12A, MYL6, MYLK3, MYO10, MYO15A, MYO1E, MYO6, MYO9B, MYOM2, MYPOP, MYRF, NAA20, NAA38, NAGLU, NAGPA, NAGS, NALCN, NAP1L5, NAPA, NAPB, NAPG, NARS1, NCAPD2, NCAPG2, NCEH1, NCK1, NCK2, NCOA1, NCOA3, NDFIP1, NDFIP2, NDNF, NDRG4, NDST3, NDUFA5, NDUFS1, NECAB1, NECAP1, NECAP2, NEDD1, NEDD4, NEDD9, NEFL, NEIL2, NEK10, NEK7, NEK8, NETO1, NETO2, NEUROD6, NF2, NFATC2, NFATC4, NFE2L2, NFIA, NFKB1, NGEF, NHP2, NHSL3, NIBAN2, NINJ1, NINJ2, NIPBL, NIPSNAP1, NIT1, NKIRAS1, NKX6-2, NLK, NLRC4, NLRX1, NME1, NMNAT2, NOL4, NOMO1, NOP58, NOTCH1, NOTCH2, NOVA2, NOX4, NPC1, NPEPPS, NPTN, NPTXR, NPY1R, NR1D2, NR1I3, NR2F1, NR2F2, NRAS, NRCAM, NRGN, NRIP3, NRSN2, NRXN1, NSF, NSG1, NSG2, NSMCE4A, NT5DC3, NTN1, NTN4, NTN5, NTSR2, NUAK1, NUCB1, NUDCD3, NUFIP2, NUMBL, NUP43, NWD1, NWD2, NXN, NYAP1, OAT, OBI1, OCA2, OCIAD1, ODC1, OGDHL, OLA1, OLFM1, OLFM3, OLFM4, OLIG1, OPA1, OR7A5, OR7C1, ORAI2, ORC3, ORC5, OSBPL10, OSBPL6, OSCP1, OSGIN1, OSTC, OTOF, OTOS, OTUB1, OTUD3, OVCH1, OVGP1, OXA1L, OXCT1, OXSM, P2RX6, P2RY14, PABPC1, PACRGL, PACSIN1, PACSIN2, PAFAH1B3, PAK1, PAK6, PALS1, PALS2, PAM, PANK2, PAPSS2, PARM1, PARP2, PAWR, PAX7, PAXBP1, PBRM1, PBX3, PBXIP1, PCDH18, PCDH8, PCED1A, PCGF5, PCLO, PCNX2, PCP4, PCP4L1, PCSK6, PCYT1A, PDCD1LG2, PDE1A, PDE1B, PDE1C, PDE4A, PDE8A, PDGFRB, PDHX, PDLIM4, PDP1, PDS5A, PDZD7, PEAK1, PECAM1, PELI1, PELI2, PEPD, PEX2, PFAS, PFDN1, PFKP, PFN2, PGAM5, PGAP2, PGAP3, PGAP4, PGM2L1, PGPEP1, PGR, PHC3, PHETA1, PHETA2, PHF10, PHF19, PHF20L1, PHF21A, PHF3, PHLDB3, PHLPP1, PHYH, PHYHD1, PHYHIP, PI16, PIANP, PICALM, PICK1, PIGL, PIGV, PINLYP, PIP4K2A, PIP5KL1, PITHD1, PITRM1, PJA2, PKD2, PKD2L1, PKM, PKN2, PKNOX2, PLAAT3, PLAGL1, PLEKHA3, PLEKHA7, PLEKHO2, PLGRKT, PLIN3, PLK5, PLPP1, PLPPR4, PLPPR5, PLXNA4, PLXNB1, PLXNC1, PMM2, PMS1, PMS2, PNISR, PNKD, PNMA2, PNMA8A, PNMA8B, PNMA8C, PNPO, PNRC1, POC1A, POGK, POLB, POLD1, POLR1G, POLR3A, POLR3E, POLR3F, POLR3K, POMGNT2, POPDC1, POU3F1, POU6F1, PPARGC1A, PPFIBP2, PPHLN1, PPL, PPM1B, PPM1E, PPM1J, PPM1L, PPME1, PPP1CB, PPP1R14C, PPP2CA, PPP2R1A, PPP2R1B, PPP2R5B, PPP3R1, PPP4R3B, PPTC7, PRAG1, PRDM2, PRDX3, PREP, PREPL, PREX1, PRKACA, PRKAR1B, PRKCE, PRKCG, PRKCH, PRKCI, PRKCSH, PRKG2, PRMT2, PROSER3, PROX1, PRPF38B, PRPF40A, PRR3, PRRT1, PRRT2, PRSS16, PRX, PSMA6, PSMB10, PSMC6, PSMD12, PSMD4, PSME4, PSMG3, PTBP1, PTCD2, PTDSS1, PTER, PTGFRN, PTH2R, PTK2B, PTK6, PTMA, PTP4A2, PTPN11, PTPN12, PTPN4, PTPN5, PTPRN, PTPRU, PTRHD1, PTTG1IP, PXDC1, PXDN, PXN, PYCR1, PYCR2, PYCR3, QKI, QSOX1, R3HDM1, RAB11A, RAB27B, RAB28, RAB36, RAB3A, RAB3B, RAB3C, RAB40C, RAB43, RAB6D, RABEP1, RABEPK, RABGGTB, RAD21, RAD51AP2, RAD51B, RAD51C, RAF1, RAI14, RAMP1, RANBP6, RAP1A, RAPGEF2, RAPGEF3, RAPGEFL1, RARRES2, RARS2, RASA4B, RASGRF1, RASGRP1, RASGRP3, RASL10A, RASL10B, RASSF2, RBFOX1, RBFOX2, RBIS, RBM11, RBM12, RBM17, RBM19, RBM24, RBM27, RBM48, RBM7, RBMS2, RBP4, RBPJ, RBPMS, RBPMS2, RCAN2, RCBTB1, RCBTB2, RCC2, RCOR2, RDX, REEP1, REEP2, REEP3, REEP5, RELA, RELL1, REN, RER1, RERE, REST, RFC1, RFFL, RFK, RFLNA, RFX2, RGCC, RGS6, RGS7, RHEBL1, RHOA, RHOBTB2, RHOC, RHOG, RHOU, RHOV, RIC3, RIMBP2, RIMKLA, RIMS1, RIMS3, RIN1, RIOK3, RIPOR3, RIPPLY2, RMDN1, RMND1, RMND5A, RNASE1, RNASEH2C, RND1, RNF114, RNF130, RNF135, RNF144B, RNF150, RNF168, RNF175, RNF181, RNF187, RNF216, RNF44, RNFT2, RNPS1, ROBO2, ROCK1, ROM1, RORB, RPGRIP1L, RPL19, RPL21, RPL27, RPL28, RPL36AL, RPP30, RPRD1A, RPS12, RPS21, RPS27A, RPS3A, RPS6, RPS6KA1, RPS6KA2, RPS8, RPSA, RPUSD4, RRAD, RRM2B, RRP1B, RSPH3, RTBDN, RTCA, RTKN2, RTN1, RTN3, RTN4, RTN4RL1, RUNDC3A, RUSF1, RXFP1, SACK1H, SALL2, SAMD10, SAMD11, SAMD12, SAMD14, SAP30L, SAR1A, SAT2, SATB2, SAV1, SCAMP1, SCAMP2, SCD, SCFD2, SCG2, SCG3, SCG5, SCN1A, SCN2B, SCN3B, SCN8A, SCOC, SCRN1, SDF4, SDHC, SDR16C5, SEC14L1, SEC22C, SEC23B, SEC23IP, SEC31A, SEC61A1, SEC63, SEH1L, SELENOI, SELENOP, SELENOT, SELL, SEMA4C, SEMA5B, SENP3, SENP6, SEPSECS, SEPTIN7, SERBP1, SERINC5, SERPINB1, SERPINB6, SERPINF1, SERPINI1, SERTAD1, SERTM1, SESN1, SET, SETD2, SEZ6, SEZ6L2, SFRP1, SFT2D2, SFXN1, SGK1, SGPL1, SGSM1, SGSM3, SGTB, SH2D5, SH2D6, SH3BP4, SH3D19, SH3GL3, SH3RF2, SHANK2, SHC3, SHISA7, SHISAL1, SHQ1, SIAE, SIDT1, SIGLEC1, SIKE1, SIN3B, SIPA1, SIRAL1, SIRT2, SIRT3, SKIC8, SKIDA1, SKOR1, SLA, SLAIN1, SLBP, SLC12A2, SLC12A5, SLC12A7, SLC13A3, SLC16A14, SLC16A7, SLC17A6, SLC17A7, SLC1A6, SLC20A2, SLC22A15, SLC22A17, SLC25A1, SLC25A22, SLC25A34, SLC25A36, SLC25A37, SLC25A40, SLC25A46, SLC26A8, SLC29A2, SLC2A11, SLC2A4RG, SLC33A2, SLC35B2, SLC35D4, SLC35E2B, SLC35H1, SLC41A3, SLC43A3, SLC44A1, SLC44A5, SLC45A1, SLC45A3, SLC45A4, SLC4A1AP, SLC4A2, SLC4A9, SLC67A1, SLC68A1, SLC6A13, SLC6A17, SLC6A20, SLC6A7, SLC7A2, SLC7A8, SLC8A2, SLC9B2, SLCO3A1, SLCO4A1, SLFN11, SLFNL1, SLIT1, SLIT2, SLMAP, SLTM, SLX4, SMAD4, SMAD5, SMARCC1, SMC3, SMC5, SMG5, SMIM17, SMIM19, SMIM24, SMIM3, SMIM43, SMIM5, SMKR1, SMOX, SMPD3, SMPDL3B, SMTN, SMYD5, SNAP25, SNAP91, SNCB, SNCG, SNN, SNRPA, SNTA1, SNTB1, SNX1, SNX10, SNX6, SNX7, SOD1, SOHLH1, SORT1, SOWAHB, SOX10, SOX12, SOX13, SOX8, SP100, SP110, SP140, SP4, SPACA6, SPAG1, SPAG16, SPAG6, SPAG7, SPART, SPATA6, SPATA7, SPCS1, SPCS3, SPDEF, SPECC1, SPEF1, SPEG, SPG21, SPHKAP, SPIRE2, SPMIP4, SPNS3, SPOCK3, SPON2, SPOP, SPOPL, SPP1, SPRYD3, SPRYD7, SPTBN2, SPTSSB, SRARP, SRD5A1, SRGAP1, SRGN, SRRM4, SRSF12, SRSF4, SSB, SSNA1, SST, SSTR3, ST18, ST6GAL2, ST6GALNAC3, ST6GALNAC5, ST8SIA3, ST8SIA5, STARD10, STARD3, STAT3, STAT4, STAT5A, STAT6, STAU2, STEAP2, STK10, STK32A, STMN1, STMN2, STMN3, STOM, STOML1, STPG1, STRIP2, STRN3, STX1A, STX1B, STX2, STXBP1, STXBP3, STXBP5L, STYK1, SULF1, SULT4A1, SUMF1, SUN2, SUPV3L1, SURF1, SURF2, SUSD4, SUSD5, SV2A, SV2B, SVOP, SWAP70, SWT1, SYBU, SYCE1, SYDE1, SYNCRIP, SYNE2, SYNE3, SYNGAP1, SYNGR1, SYNGR2, SYNGR3, SYNJ2, SYNPO, SYPL1, SYS1, SYT12, SYT13, SYT16, SYT7, SYTL3, SZRD1, TAC1, TAC3, TACO1, TACR2, TAFA1, TAGLN3, TANC1, TAOK1, TAPT1, TARDBP, TARS2, TASOR, TASP1, TATDN1, TATDN3, TAX1BP3, TBC1D1, TBC1D12, TBC1D15, TBC1D20, TBC1D22A, TBC1D24, TBC1D30, TBC1D31, TBC1D9, TBCA, TBPL1, TBX15, TBX3, TCEA1, TCERG1L, TCF12, TCF19, TCF3, TCIM, TDRD7, TERF2IP, TES, TESK2, TESPA1, TET2, TEX10, TF, TFAP2E, TFEB, TFPI, TFR2, TGFB1, TGFB1I1, TGFB3, TGFBR2, TGIF2, THNSL1, THRB, THSD7A, THYN1, TIGD1, TIGD5, TIMM23, TIMP3, TIMP4, TIPRL, TJP1, TJP2, TKFC, TLCD5, TLN1, TLN2, TM2D2, TM9SF4, TMC6, TMC7, TMCC2, TMCC3, TMED4, TMED8, TMEM116, TMEM120B, TMEM123, TMEM130, TMEM132D, TMEM132E, TMEM134, TMEM14B, TMEM14C, TMEM154, TMEM163, TMEM169, TMEM178A, TMEM179, TMEM184B, TMEM198, TMEM243, TMEM254, TMEM266, TMEM271, TMEM38B, TMEM52B, TMEM59L, TMEM74B, TMEM87A, TMEM9, TMEM97, TMPRSS5, TMTC2, TMX1, TMX3, TNFRSF10D, TNRC18, TNS1, TNS2, TNS3, TOLLIP, TOMM20, TOMM34, TOMM70, TOX, TOX2, TP53INP1, TPBG, TPD52, TPGS2, TPM4, TPP2, TPPP3, TRAF5, TRAK1, TRAK2, TRAM1, TRANK1, TRAPPC1, TRAPPC11, TRAPPC9, TRHDE, TRIM21, TRIM23, TRIM36, TRIM45, TRIM46, TRIM5, TRIM62, TRIM66, TRIP6, TRMT6, TRMT9B, TRNP1, TRPC6, TRUB1, TSC2, TSEN34, TSHZ2, TSHZ3, TSPO, TSPOAP1, TSPYL1, TSPYL5, TTBK2, TTC19, TTC23, TTC31, TTC38, TTC39B, TTC39C, TTC9, TTF2, TTI1, TTLL1, TTLL12, TTYH2, TUBA1A, TUBB2A, TUBB2B, TUBG1, TUFT1, TUSC3, TUT4, TWF1, TWSG1, TXNDC15, TXNDC16, TYMP, TYRP1, U2SURP, UBA2, UBALD2, UBAP1, UBAP2L, UBE2J1, UBE2T, UBE4A, UBFD1, UBIAD1, UBL3, UBLCP1, UBR5, UBTD2, UCHL5, UCK1, UFD1, UGT8, UHRF1, ULK2, UNC13A, UNC13C, UNC5D, UNC79, UNC80, UNG, UPB1, UQCC1, UQCC2, URI1, USP12, USP16, USP24, USP25, USP31, USP34, USP42, USP43, USP47, USP5, USP54, VAMP1, VAMP3, VAMP4, VAMP5, VASH1, VASP, VAT1, VDAC1, VDAC3, VEGFB, VEZF1, VIPR1, VMA22, VPS13A, VPS26A, VPS33B, VPS37A, VPS50, VPS53, VRK3, VSNL1, VSTM2A, VSTM2L, VSTM5, VTN, VWA3A, VWA5B2, VWA7, VWC2, WARS1, WASF3, WBP1, WBP1L, WDR12, WDR26, WDR47, WDR53, WDR7, WDR88, WEE1, WFDC2, WIF1, WIPF2, WIZ, WNT10B, WNT4, WNT7A, WNT8A, WRNIP1, WSCD1, WTAP, WWOX, XKR8, XPR1, XRN2, XYLT2, YAP1, YARS1, YBX1, YME1L1, YPEL3, YPEL4, YWHAQ, YWHAZ, YY1, ZBED8L, ZBTB34, ZBTB44, ZC2HC1A, ZC3H12C, ZC3H7A, ZCCHC17, ZCCHC24, ZDHHC21, ZEB1, ZEB2, ZFAND4, ZFP41, ZFR2, ZFYVE27, ZHX2, ZMAT4, ZMYND8, ZNF146, ZNF169, ZNF18, ZNF215, ZNF222, ZNF24, ZNF25, ZNF250, ZNF274, ZNF280B, ZNF283, ZNF3, ZNF300, ZNF32, ZNF326, ZNF33A, ZNF358, ZNF382, ZNF391, ZNF395, ZNF398, ZNF470-DT, ZNF524, ZNF529, ZNF532, ZNF540, ZNF554, ZNF580, ZNF585A, ZNF585B, ZNF599, ZNF610, ZNF639, ZNF644, ZNF654, ZNF658, ZNF682, ZNF708, ZNF761, ZNF8, ZNF814, ZNF843, ZNF853, ZNF875, ZNF92, ZNFX1, ZPR1, ZRANB3, ZSCAN29, ZSWIM7, ZUP1, ZWINT, ZXDC
Column: 41467_2025_64525_MOESM3_ESM.xlsx-Supplementary_Data_3-Unnamed_1

Genes (29): AP1S2, ARSD, CNKSR2, DDX3X, DIPK2B, DMD, GABRA3, GPKOW, GPR143, GTPBP6, HTR2C, IDH3G, KLHL4, L1CAM, NHSL2, NKRF, PLXNB3, PNMA3, PQBP1, PRPS2, PTCHD1, RPS4X, SEPTIN6, SNX12, STEEP1, TSPAN6, UBL4A, UXT, ZFX
Column: 41467_2025_64525_MOESM3_ESM.xlsx-Supplementary_Data_7-Supplementary_Data_7_List_of_significant_sex-stratified_X-linked_genes_reported_to_escape_X_inactivation; 41467_2025_64525_MOESM3_ESM.xlsx-Supplementary_Data_7-Unnamed_1

Paper: PMC12559284 (part 2 of 2)
